Gene lists read by software from the paper's tables and supplementary files (Rummagene). Names were converted to human gene symbols, whatever the organism studied; row order is not kept.

Genes (161): ABCB6 ABLIM2 ABTB3 ADAMTSL3 ADAT2 ADGRL2 AGAP3 AKT3 AMPD2 ANAPC11 ANKRD12 ANKRD13B APC APCDD1 ARHGAP39 ARHGEF19 ARVCF ATAD2 ATP11A ATP8B2 BHLHE40 BMF CAV1 CBX6 CD276 CDC14A CDC25B CDC42EP3 CDON CKS1B CMTM8 CNTNAP1 COL1A1 COL5A2 COL7A1 CPEB2 CYBRD1 DAAM2 DBF4 DCUN1D5 DIP2C DMD DNAJC2 DSN1 DST EDIL3 EPB41L3 EPHB4 ETNK1 FGFR2 FOSL1 GGCT GPT2 GRIN2D HELLS HMMR HOMER1 HSPH1 ITGA2 L1CAM LDLRAD3 LMNB2 LOX LOXL2 LPAR1 LRP11 MATCAP2 MEIS1 MEST MET MGAT4A MIER3 MLLT11 MRPS23 MSX1 MYBL2 MYLK MZT1 NCAPD3 NKRF NMB NOLC1 NR3C1 NTN1 NUSAP1 NUTF2 P3H1 PABPC1 PCDH7 PDE10A PDE4D PI15 PLPP3 PMEPA1 POGLUT2 POLR1C POLR1D PPA1 PPM1H PPP1R3C PRNP PRR7 PUS7 RANBP1 RBM28 RCC1 RECK RIPOR2 RPGRIP1L S1PR1 SCARA3 SCML1 SERPINE2 SGPP1 SKP2 SLC12A8 SLC25A22 SLC2A1 SLC39A10 SLC6A6 SLC7A5 SMYD5 SNRPF SNTB1 SOX12 SOX4 SP6 SPARC SPRY4 SRPX STC1 STX1A SUV39H1 SUV39H2 TARBP1 TBC1D30 TBC1D9 TENT5A TLE4 TMEM9 TMEM97 TNFRSF10B TNS1 TOMM34 TRAF5 TRIB3 TSPAN18 TTLL4 TTLL7 TTYH3 TUBB2A UST VAMP2 VSNL1 WASL WNT5A XPOT ZCCHC24 ZEB2 ZNF469 ZSWIM6
Column: 12672_2023_742_MOESM1_ESM.docx-0-Protein-coding_RNAs
Caption: Supplementary Material 1

Paper: PMC10333159
